Gene lists read by software from the paper's tables and supplementary files (Rummagene). Names were converted to human gene symbols, whatever the organism studied; row order is not kept.

Genes (221): COLQ, SMC3, COL17A1, COL7A1, MEGF9, FBLN2, ADAMTS2, COL14A1, FGF9, PODN, COL6A3, ADAMTS13, MMP26, COL9A3, COL6A2, TENM4, ITGAX, TGFBI, TENM3, NID1, GPC3, SPOCK1, HAPLN1, SEMA3B, POSTN, DCN, COL12A1, ACAN, ITGB4, ROBO1, ITGA8, LAMA4, MMP1, LOXL1, COL18A1, COL4A1, LUM, TINAGL1, ADAMTS5, SPOCK3, ITGA6, ADAM9, FBN3, HMCN1, TIMP3, EVA1C, NID2, GPC4, LAMB3, TENM1, TLL1, COL8A2, EVA1A, VTN, ADAMTS4, FMOD, ADAMTS19, LAMB1, COL9A1, ITGA3, OPTC, FN1, LAMB2, COL2A1, CTSD, PTPRF, TGFB2, ITGA10, SMOC1, PXDN, TIMP2, MEP1B, RECK, THBS1, MMRN2, ADAMTS7, COL4A3, EGFLAM, PXDNL, ITGB1, THBS2, ROBO3, LOXL2, CERT1, MATN2, TENM2, NELL1, EGFL6, GPC2, BGN, TNC, HMCN2, EFEMP2, SLIT1, UNC5D, ADAMTS9, SMOC2, ITGB5, UNC5B, COL5A1, NELL2, EVA1B, ITGB7, ADAM17, USH2A, LAMC2, FBN2, ITGA2B, COL28A1, COL4A5, SPON2, CSPG4, MPZL2, LAMA1, DDR2, SERPINF1, CCDC80, AMELX, MATN4, ADAMTS6, SPON1, COL4A6, ISLR, ADAMTS8, ITGA7, DAG1, LAD1, COL4A2, COL15A1, ROBO2, MEP1A, DDR1, VWA2, ADAMTS15, MMP21, FREM3, ITGA2, CTSA, FBLN5, ADAMTS16, ITGAM, ADAMTS14, EFEMP1, VWA1, ANG, ADAMTS1, GPC6, ADAMTS10, FBN1, BCAN, P3H2, CD151, SPOCK2, UNC5C, AGRN, ITGA4, OGN, VCAN, ADAMTS3, TIMP1, ITGA5, SLIT3, LAMA5, FREM1, THBS4, TINAG, LAMA2, ADAM10, FBLN1, LAMA3, SPARCL1, HSPG2, NTN4, RPSA, LAMC3, CST3, GPC1, FREM2, MMP17, NTN1, ACHE, ADAMTS17, CTSB, MMP7, DCC, COL6A1, CD44, GPC5, LAMB4, COL8A1, LAMC1, SDC4, FRAS1, SPARC, NPNT, ECM1, ADAMTS18, ADAMTS20, ITGB6, MMP2, SDC1, UNC5A, ITGAV, LOXL4, PAPLN, ROBO4, PTN, P3H1, COL9A2, MUSK, ITGA9, ITGA1, COL13A1, AMTN, ITGB2, SLIT2, COL4A4, ITGB3, ITGB8, MATN1, MMP14
Column: 13062_2024_529_MOESM5_ESM.xls-Additional_file_1_Table_S1-Table_S1_BM-Related_Genes

Paper: PMC11389425
